Gene lists read by software from the paper's tables and supplementary files (Rummagene). Names were converted to human gene symbols, whatever the organism studied; row order is not kept.

Genes (12): OSM LEPR SPP1 ADIPOR1 ADIPOR2 CPT1C LEP CPT1A APLN APLNR ADIPOQ OSMR
Column: 41598_2022_20585_MOESM5_ESM.xlsx-S4b-Unnamed_2
Caption: available online. The extracted data used for this study is available in Supplementary Table **4**  Supplementary Table 4

Genes (16): MMP7 WNT4 MAP3K7 MYC PRKCA FZD9 CPT1A SFRP4 MAPK10 SFRP1 SOX11 NFATC2 CCND2 WNT5A WNT11 FOSL1
Column: 41598_2022_20585_MOESM5_ESM.xlsx-S4c-Supplementary_table_4c_WNT_signalling
Caption: available online. The extracted data used for this study is available in Supplementary Table **4**  Supplementary Table 4

Genes (15): CPT1C HDAC5 HIF1A JAG2 NOTCH2 E2F3 JAG1 DLL4 MYC DLL1 CAT HEY1 DTX4 APH1B CPT1A
Column: 41598_2022_20585_MOESM5_ESM.xlsx-S4d-Supplementary_table_4d_Notch_signalling
Caption: available online. The extracted data used for this study is available in Supplementary Table **4**  Supplementary Table 4

Genes (8): TNF CPT1A CD40 TNFSF13 TNFSF13B TNFSF4 NFKB2 NFKBIE
Column: 41598_2022_20585_MOESM5_ESM.xlsx-S4e-Unnamed_2
Caption: available online. The extracted data used for this study is available in Supplementary Table **4**  Supplementary Table 4

Genes (25): CIT CDK1 DAPK3 RUVBL1 PKN1 CHEK1 CPT1C RPS6KA4 PRKAG1 EYA4 AURKA CDK5 HASPIN CDK3 TTK AURKB PRKAB1 PRKAA2 STK4 SUV39H1 BUB1 CPT1A PBK NEK6 MASTL
Column: 41598_2022_20585_MOESM5_ESM.xlsx-S4f-Unnamed_2
Caption: available online. The extracted data used for this study is available in Supplementary Table **4**  Supplementary Table 4

Genes (46): KDR COL17A1 COL6A3 ITGB2 MMP1 CD6 ITGAX ITGA4 VCAM1 ITGA1 COL11A1 LOXL2 CAT CD47 ITGB3 COL11A2 LAMC2 PDGFA COL4A5 THBS1 CD36 CPT1A ITGAM LAMB3 A2M PECAM1 MMP9 LAMA1 PLOD2 SERPINH1 ITGA2 ICAM3 CPT2 ITGAV NID2 CASP3 NCAM1 MMP7 CPT1C COL5A1 PRKCA CTSS VCAN SPP1 ICAM2 COMP
Column: 41598_2022_20585_MOESM5_ESM.xlsx-S4g-Unnamed_2
Caption: available online. The extracted data used for this study is available in Supplementary Table **4**  Supplementary Table 4

Genes (69): CD28 PRKCA ICOSLG CD8B HLA-DMB CAT PIK3R1 CLEC14A HLA-DQA2 CTLA4 CD86 SELE PVR TIGIT CDH5 SIGLEC1 THY1 CD40LG ITGAX ITGA6 HLA-DQB1 MMP9 CXCL12 ICAM5 ITGB2 CPT2 HLA-B HLA-DOB CD80 SELL PECAM1 ICAM2 NCAM1 PIK3CG PTPRC ICAM1 CD58 ITGB3 CYBB CD40 VCAM1 CD6 ICAM3 CXCR4 PIK3R5 CD2 CD4 HLA-DOA PTPN11 VCAN CD8A ITGAM HLA-E ITGA1 ITGAL HLA-DMA CD276 HLA-A CPT1C CPT1A HLA-C HLA-DQA1 CLEC5A PDCD1 HLA-F CD274 ROCK1 HLA-DPA1 PIK3CD
Column: 41598_2022_20585_MOESM5_ESM.xlsx-S4h-Unnamed_2
Caption: available online. The extracted data used for this study is available in Supplementary Table **4**  Supplementary Table 4

Genes (31): HLA-DRA IFNAR1 MX1 HLA-F GBP1 OASL RSAD2 IRF9 STAT1 IRF7 IRF8 FCGR1A IRF5 SOCS1 HLA-A B2M HLA-C IGF2R HLA-B CD6 STAT2 TRIM21 VCAM1 IFI27 CPT1C IFIT1 HLA-E GBP4 NCAM1 ISG15 CPT1A
Column: 41598_2022_20585_MOESM5_ESM.xlsx-S4i-Unnamed_2
Caption: available online. The extracted data used for this study is available in Supplementary Table **4**  Supplementary Table 4

Genes (35): JAK2 IFNGR1 CCND3 IL2RG CAT PIK3CD MYC IL11 IRF9 PIAS4 IL10RA GHR IL12RB2 STAT4 CCND2 PIK3CG IL7R JAK3 CSF2RB CDKN1A IL21R STAT1 IL2RB IL6R PIK3R1 LIF PIK3R5 CPT1A STAT2 IL15 BCL2 CSF3R IL2RA SOCS1 CPT1C
Column: 41598_2022_20585_MOESM5_ESM.xlsx-S4j-Unnamed_2
Caption: available online. The extracted data used for this study is available in Supplementary Table **4**  Supplementary Table 4

Genes (18): MET PIK3CD VEGFB PIK3R1 TNFRSF1A CAT KIT ANGPT1 TGFB2 CD14 CPT1A PDGFA IL1R2 PRKCA PLA2G2A EGFR TGFBR2 NGFR
Column: 41598_2022_20585_MOESM5_ESM.xlsx-S4k-Unnamed_2
Caption: available online. The extracted data used for this study is available in Supplementary Table **4**  Supplementary Table 4

Genes (17): DLL4 ITGAV VEGFC FSTL3 CPT1A CAT FLT1 CPT1C MMRN2 VEGFA SERPINB5 JAG1 TPM1 FGFR1 HEY1 ANGPT1 STC1
Column: 41598_2022_20585_MOESM5_ESM.xlsx-S4l-Unnamed_1
Caption: available online. The extracted data used for this study is available in Supplementary Table **4**  Supplementary Table 4

Genes (16): ANGPT2 CCND2 SERPINH1 VEGFA TPM1 ANGPTL4 EDN1 VCAN CAT NFIL3 EZH2 VEGFC CPT1A E2F3 RPL7A CCNE1
Column: 41598_2022_20585_MOESM5_ESM.xlsx-S4l-Unnamed_6
Caption: available online. The extracted data used for this study is available in Supplementary Table **4**  Supplementary Table 4

Genes (11): RPS6KB1 PTEN AKT1 PRKACB CPT1A BNIP3 CAT PIK3R1 MAPK10 HIF1A KRAS
Column: 41598_2022_20585_MOESM5_ESM.xlsx-S4m-Unnamed_1
Caption: available online. The extracted data used for this study is available in Supplementary Table **4**  Supplementary Table 4

Genes (12): RPTOR CAT MAP3K7 PIK3R1 PTEN BCL2L1 MAPK10 PRKACB CPT2 HRAS BAD PRKAA2
Column: 41598_2022_20585_MOESM5_ESM.xlsx-S4m-Unnamed_7
Caption: available online. The extracted data used for this study is available in Supplementary Table **4**  Supplementary Table 4

Genes (11): BRCA2 NBN CPT1A ISG15 BRCA1 CAT ATM PIAS4 FANCA UBA7 BLM
Column: 41598_2022_20585_MOESM5_ESM.xlsx-S4n-Unnamed_1
Caption: available online. The extracted data used for this study is available in Supplementary Table **4**  Supplementary Table 4

Genes (80): CHD7 HCFC1 UBR5 HDGF CHD1L MTA3 LRWD1 CDC6 MYBBP1A MAPKAPK3 TOP2A ATRX CHD3 HELLS SATB2 SMARCA5 SETD6 CPT2 ANP32A ARID1A CTCFL CHD4 SS18L2 SP100 TNP1 SMARCD3 PPM1G HMGN1 RAD54L NBN VDR NCOA2 GADD45G PARP2 ING3 CPT1A RAI1 RCC1 DPF1 ZHX1 HMGB1 SMARCC2 ACTR5 NSD3 DPF2 RUVBL1 YY1 BPTF ARID2 CXXC1 CTBP1 PCNA HMGN4 RUVBL2 PARP1 MBD5 SMARCD2 CHD9 NOC2L SRCAP CHAF1B PARG CHAF1A FOXA1 MAZ INO80E ATAD2 SMARCAL1 CUL1 MTA1 TFPT SAFB EP400 CHD1 HMG20B PHF19 SFPQ ACTL6A SMARCC1 SP1
Column: 41598_2022_20585_MOESM5_ESM.xlsx-S4o-Unnamed_1
Caption: available online. The extracted data used for this study is available in Supplementary Table **4**  Supplementary Table 4

Genes (8): CAT APOBEC3F APOBEC3B APOBEC3G APOBEC3A CPT1C CPT1A APOBEC3C
Column: 41598_2022_20585_MOESM5_ESM.xlsx-S4p-Unnamed_1
Caption: available online. The extracted data used for this study is available in Supplementary Table **4**  Supplementary Table 4

Genes (7): TFPT TET1 CPT1C CPT1A TET2 TET3 TDG
Column: 41598_2022_20585_MOESM5_ESM.xlsx-S4q-Unnamed_1
Caption: available online. The extracted data used for this study is available in Supplementary Table **4**  Supplementary Table 4

Genes (5): CAT CUL5 USP7 DNMT3B CPT1A
Column: 41598_2022_20585_MOESM5_ESM.xlsx-S4r-Unnamed_1
Caption: available online. The extracted data used for this study is available in Supplementary Table **4**  Supplementary Table 4

Genes (56): HDAC9 SUDS3 SAP18 NSL1 SAP30L SIRT2 PRPF31 ATF2 HDAC2 ELP2 ZBTB16 MEAF6 TAF10 SIN3A ZMYM2 ZNF217 CREBBP RCOR1 MCRS1 TADA3 ZNHIT1 NCOA3 HDAC1 TP53 MORF4L2 TRIM27 MAX KAT2A EP300 ING3 YWHAB MGA SIRT1 CPT1A ZHX1 NIPBL TAF1 EP400 EID2 HAT1 OGA YEATS4 NCOR1 HDAC8 ARID4B TRRAP YWHAE CDY1B PHF12 NAT10 PHF19 EID1 HDAC6 CPT2 BRCA2 TAF7
Column: 41598_2022_20585_MOESM5_ESM.xlsx-S4s-Unnamed_1
Caption: available online. The extracted data used for this study is available in Supplementary Table **4**  Supplementary Table 4

Genes (8): PADI3 PADI4 PADI1 CPT2 CAT PADI2 CPT1C CPT1A
Column: 41598_2022_20585_MOESM5_ESM.xlsx-S4t-Unnamed_2
Caption: available online. The extracted data used for this study is available in Supplementary Table **4**  Supplementary Table 4

Genes (5): SENP3 CAT OGT CPT1A CPT2
Column: 41598_2022_20585_MOESM5_ESM.xlsx-S4u-Unnamed_1
Caption: available online. The extracted data used for this study is available in Supplementary Table **4**  Supplementary Table 4

Genes (28): ABRAXAS2 UBE2E1 RNF40 CUL4B SKP1 UBE2H UBE2A USP46 UBE2N UBR2 CUL4A USP3 SHPRH CPT1A WSB2 USP7 DZIP3 ENY2 ARID1B UBE2D3 UBR5 SPOP MSL1 CUL3 BABAM2 UBE2B CPT2 USP36
Column: 41598_2022_20585_MOESM5_ESM.xlsx-S4v-Unnamed_1
Caption: available online. The extracted data used for this study is available in Supplementary Table **4**  Supplementary Table 4

Genes (5): EXOSC4 EXOSC5 EXOSC2 CPT1A EXOSC3
Column: 41598_2022_20585_MOESM5_ESM.xlsx-S4w-Unnamed_1
Caption: available online. The extracted data used for this study is available in Supplementary Table **4**  Supplementary Table 4

Genes (9): APOBEC3A APOBEC3B APOBEC3F CAT CPT1A APOBEC3C SYNCRIP APOBEC3G CPT1C
Column: 41598_2022_20585_MOESM5_ESM.xlsx-S4x-Unnamed_1
Caption: available online. The extracted data used for this study is available in Supplementary Table **4**  Supplementary Table 4

Genes (10): SPEN NPAS2 CPT1A TADA2A CAT SMARCA2 BRCA1 BMAL1 SMARCA4 CPT1C
Column: 41598_2022_20585_MOESM5_ESM.xlsx-S4y-Unnamed_1
Caption: available online. The extracted data used for this study is available in Supplementary Table **4**  Supplementary Table 4

Genes (5): NPAS2 CPT1A CXXC1 NOC2L CAT
Column: 41598_2022_20585_MOESM5_ESM.xlsx-S4z-Unnamed_1
Caption: available online. The extracted data used for this study is available in Supplementary Table **4**  Supplementary Table 4

Genes (9): BRCA1 ZNF217 ZGPAT CPT1A YY1 REST NOC2L E2F6 SFMBT2
Column: 41598_2022_20585_MOESM5_ESM.xlsx-S4aa-Unnamed_1
Caption: available online. The extracted data used for this study is available in Supplementary Table **4**  Supplementary Table 4

Genes (6): ZNF217 BRCA1 SFPQ NOC2L CPT1A CPT2
Column: 41598_2022_20585_MOESM5_ESM.xlsx-S4aa-Unnamed_5
Caption: available online. The extracted data used for this study is available in Supplementary Table **4**  Supplementary Table 4

Genes (6): CPT1A SIN3B ZGPAT NOC2L YY1 SFMBT2
Column: 41598_2022_20585_MOESM5_ESM.xlsx-S4aa-Unnamed_9
Caption: available online. The extracted data used for this study is available in Supplementary Table **4**  Supplementary Table 4

Genes (7): WNT11 GAS1 WNT4 CAT CPT1A WNT5A PRKX
Column: 41598_2022_20585_MOESM5_ESM.xlsx-S4ab-Unnamed_1
Caption: available online. The extracted data used for this study is available in Supplementary Table **4**  Supplementary Table 4

Genes (5): S100A4 S100P AGR2 CPT1A SPP1
Column: 41598_2022_20585_MOESM5_ESM.xlsx-S4ac-Unnamed_1
Caption: available online. The extracted data used for this study is available in Supplementary Table **4**  Supplementary Table 4

Genes (62): IL1B TLR8 CD47 TLR4 CLEC5A SIRPA MRC1 CEBPB CCL8 SGK1 LAMB3 TREM2 SERPINA1 MARCO PCK2 LILRA5 ITGAX CXCL2 FPR3 IER3 IL1RN PTGS2 PDZK1IP1 CPT2 NLRP3 LY96 CSF3R CPT1A S100A9 LIF SLC11A1 CCL2 MMP1 TREM1 CCL4 DAB2 S100A8 ITGAM ANGPT1 CXCL1 LILRB2 CCL5 LYZ FCN1 TLR1 FPR1 NFAM1 CXCL12 CYBB CDKN1A TNFAIP6 OLR1 HCK COL11A1 CD14 C5AR1 FCGR1A CSF1 FOSL1 CAT COL17A1 CPT1C
Column: 41598_2022_20585_MOESM5_ESM.xlsx-S4ad-Unnamed_1
Caption: available online. The extracted data used for this study is available in Supplementary Table **4**  Supplementary Table 4

Genes (44): FGF13 BCL2 SYK GNG4 EGFR VEGFA ITGAV IL2RA CPT1C KIT PDGFRB PIK3R5 GHR ITGA1 MET IL6R CPT1A SPP1 PIK3CD VEGFC COL6A3 CCND2 ITGB3 CDK6 ANGPT2 PIK3R1 VEGFB IL6 ITGA2 CSF1 IL7R RPS6KB1 MYC CDK2 KDR EIF4EBP1 FGF18 CSF1R NRAS FGFR1 NFKB1 ITGB8 ANGPT1 CDKN1A
Column: 41598_2022_20585_MOESM5_ESM.xlsx-S4ae-Unnamed_1
Caption: available online. The extracted data used for this study is available in Supplementary Table **4**  Supplementary Table 4

Genes (10): THBS1 SMAD5 CPT2 RPS6KB1 TGFBR1 CPT1A TGFB1 CDKN2B INHBA TGFB3
Column: 41598_2022_20585_MOESM5_ESM.xlsx-S4af-Unnamed_1
Caption: available online. The extracted data used for this study is available in Supplementary Table **4**  Supplementary Table 4

Genes (64): CD3E CPT2 CD27 TIGIT CD7 LY9 CD86 MX1 CD28 IFITM1 MS4A1 GZMK PDCD1 CD79B IFI27 SLAMF7 CD19 IDO1 PVR CD48 CXCL10 CD40 TNFRSF25 CD3D CD5 IGF2R GZMM ICOSLG IL12RB2 CD79A CD70 STAT2 CD8B IFIT1 CD96 CPT1A GNLY JAK2 CD38 CX3CL1 CD80 ZAP70 CXCL9 IRF4 HLA-DOB STAT1 ISG15 CXCL13 LCK GZMA CXCL11 KLRD1 ITGA1 CD40LG IL2RG CD8A LAG3 CD3G CD2 PRF1 CPT1C KLRB1 DPP4 CTLA4
Column: 41598_2022_20585_MOESM5_ESM.xlsx-S4ah-Unnamed_1
Caption: available online. The extracted data used for this study is available in Supplementary Table **4**  Supplementary Table 4

Genes (37): TAPBP CD8B ULBP2 B2M TRIM21 HLA-DQA1 CXCL1 HLA-C HLA-DQA2 HLA-DMA TAP2 MRC1 HLA-B CTSS IRF8 HLA-A HLA-DMB CPT2 KLRD1 PSMB10 CPT1C CD8A CDC20 HLA-DQB1 HLA-F PSMB9 BATF3 CPT1A PSMB8 PSMB5 HLA-E KIF2C HLA-DOA UBE2C TAP1 CTSW CCL4
Column: 41598_2022_20585_MOESM5_ESM.xlsx-S4ai-Unnamed_2
Caption: available online. The extracted data used for this study is available in Supplementary Table **4**  Supplementary Table 4

Genes (20): CASP1 BAX BCL2L1 FADD CAT PSMB8 BLM BIRC5 PSMB5 TLR4 CPT1C AKT1 PSMB10 BBC3 PSMB9 CPT1A CASP3 LY96 CDH1 TICAM1
Column: 41598_2022_20585_MOESM5_ESM.xlsx-S4aj-Unnamed_2
Caption: available online. The extracted data used for this study is available in Supplementary Table **4**  Supplementary Table 4

Genes (39): MELK PSMB8 KIF2C CDC20 CDK6 CCND1 E2F3 TYMS NBN BRCA2 RAD51C BIRC5 PSMB9 MKI67 CDK2 EXO1 H2AX CDKN1A PSMB5 CCNB1 POLD1 RAD51 CCNE1 RB1 CPT1A CDKN2A RAD50 CPT1C CPT2 BLM CCNO BRCA1 CCND3 UBE2C RRM2 MLH1 ANLN CEP55 CENPF
Column: 41598_2022_20585_MOESM5_ESM.xlsx-S4ak-Unnamed_1
Caption: available online. The extracted data used for this study is available in Supplementary Table **4**  Supplementary Table 4

Genes (55): DPP4 PTPN11 CPT1A HLA-DQA2 STAT4 IL2RG CPT2 PRR5 CD3G PTGS2 PDCD1 CD48 LY9 CD274 CD69 AKT1 CTLA4 CD40LG CD70 CD44 HLA-DQA1 CD2 IKBKG HLA-DQB1 SPP1 CD86 TIGIT IL2RB NFKB1 LCK NFKBIA ICOSLG CD3E CD40 CD80 TNFRSF25 CPT1C IL2RA HAVCR2 ADORA2A MAP3K8 TRAT1 ZAP70 HLA-DRA LILRB2 PVRIG RIPK2 CD3D IL15 FYN CD27 CD28 CD4 LAG3 PTPRC
Column: 41598_2022_20585_MOESM5_ESM.xlsx-S4al-Supplementary_table_4al_Co_stimulatory_signalling
Caption: available online. The extracted data used for this study is available in Supplementary Table **4**  Supplementary Table 4

Genes (48): CXCL10 JAK2 IL1RN IL15 CCL8 IL6R CCL22 CCL2 CXCL16 CXCL11 CXCR4 CXCL9 IL32 CSF1R PIK3CD CCL5 HCK STAT2 CXCR2 CPT1C STAT1 CX3CL1 CXCR6 IL33 IL10RA PIK3R1 PRKACB CAT AKT1 IL1R2 IL2RA CSF2RB IL34 CCL19 CXCL13 IL7R IL6 CXCL12 PIK3R5 CXCL2 CCL21 JAK3 CX3CR1 CSF3R GNG4 CPT1A IL16 IL21R
Column: 41598_2022_20585_MOESM5_ESM.xlsx-S4am-Supplementary_table_4am_Cytokine_and_chemokine_signalling
Caption: available online. The extracted data used for this study is available in Supplementary Table **4**  Supplementary Table 4

Genes (30): IRF4 OAS3 IFI27 SIRPA IRF1 IL12RB2 GZMK CPT2 CD47 SPRY4 MX1 CPT1A IFI16 KLRD1 LIF IFIT3 STAT2 IFIT1 GZMM IFIH1 ISG15 CAT STAT1 PRF1 IFIT2 TNFSF10 OAS1 KLRB1 BBC3 OAS2
Column: 41598_2022_20585_MOESM5_ESM.xlsx-S4an-Unnamed_2
Caption: available online. The extracted data used for this study is available in Supplementary Table **4**  Supplementary Table 4

Genes (18): IL6R IL6 VEGFA PIK3CD CDKN1A CPT1A CPT1C ANGPT2 SLC2A1 EIF4EBP1 ERBB2 EGFR EDN1 CYBB ANGPT1 LDHA PIK3R5 ENO1
Column: 41598_2022_20585_MOESM5_ESM.xlsx-S4ao-Unnamed_2
Caption: available online. The extracted data used for this study is available in Supplementary Table **4**  Supplementary Table 4

Genes (25): PHGDH ACADL HK2 LPL SLC1A4 PFKM IDO1 IDO2 PSPH SLC2A4 FABP5 LDHA PDP1 G6PD GLS2 GLS IDH1 BCAT2 MT-CO1 CD36 CRAT SLC2A1 PSAT1 ASS1 ASNS
Column: 41598_2022_20585_MOESM6_ESM.xlsx-Supplementary_Table_5-Unnamed_3
Caption: Correlation with the components of the other metabolic pathways was weak overall (Supplementary Table **5**)  Supplementary Table 5

Paper: PMC9525709
